Source: Rummagene, which extracts columns of genes from supplementary tables. Genes are given as human symbols even where the study used another organism, and not in the table's order.

Genes (316): MCTP2, TFF3, LTBP3, EVA1C, NCCRP1, BNC1, SIX1, NIPAL2, BDKRB2, PCDHGA3, LIN28B, HOXB8, RGS1, RBP4, GBX2, C1QTNF6, DDR2, VIPR1, ZNF736, DLX6, IGF1, STK26, COL21A1, VAX1, SERTM1, PRPH, EMILIN1, C1R, ITGA8, HOXB5, VEGFC, CMKLR1, MAGEA4, GABRQ, S100B, ART3, CPZ, EGFL6, ARHGAP29, L1TD1, NFIB, PKP2, ZMAT4, P4HA3, GFAP, NIPAL4, CCN4, ALDH1A1, FBLN5, ASPN, PDE7B, PCDH15, EPHA5, LAMA2, OTOL1, HOXA9, GLT8D2, COL6A1, PRSS56, TMEM119, HOXA5, HOXC9, CHRNA6, ESPN, EYA1, CALCRL, APOL4, COL8A2, UTS2, SPON1, DRD1, ITGB4, TNFRSF11B, FEZF2, LAMA4, SOX14, BGN, VCAM1, COL6A3, CFB, NDST3, NOG, BBOX1, WNT11, SLFN11, PPP1R14C, CYP26B1, THBS2, KCNK2, ADAM33, HAS2, SAMD9, RANBP3L, TBX2, ITGBL1, GPNMB, ECM2, SCUBE2, PMEL, CPNE4, HOXC8, NPR3, CLDN4, MYLK2, CXCR4, ARSI, FEZF1, CSGALNACT1, CRYBG2, NTRK1, CASP1, C4B, AQP1, ADAMTS2, CYP2S1, MEOX1, GNAL, GGT5, LHX5, USP44, NPPB, SLC6A3, APLNR, RARRES2, HGD, CLDN6, NPY5R, NPY1R, TTC6, FGF1, ELMOD1, NOS2, TC2N, COL16A1, SEMA3B, SLCO1C1, TMEM132B, TENT5A, SHOX2, GRM6, COL17A1, SPX, CH25H, MKX, SCUBE3, GRID2, SLC17A7, JCAD, ZNF667, CRISPLD2, LIN28A, SIX3, TWIST2, NR4A3, CTSK, CD36, HOXD3, CFI, TNFAIP6, ABCA8, CAMKV, HOXC10, MLPH, ZNF469, LTBR, HOXB4, NTRK2, PDGFRL, LIN7A, ALDH1A3, GLIS1, CFH, ARID3A, MFAP4, PDE3A, C7, KCNS3, MPPED1, LY6H, PXDNL, PTGDS, KLF2, RAPGEF4, PIEZO2, LHX2, HOXA4, PCSK2, CXCL6, PDYN, OSMR, FGF7, MYRF, EPAS1, RDH10, STAT4, ZNF662, NTS, TERT, CNPY1, EHD2, PROKR1, FGF19, STUM, PODN, HPD, SLC15A2, CEACAM21, OLFML1, HOXB6, BAALC, FILIP1, SPOCK2, EPHA3, HBEGF, KCNK13, OGN, SBK2, CHI3L1, HOXB7, ZNF502, KRT19, HOXB9, OTOGL, KLF9, COL6A2, FAM167A, TBR1, ZFP3, ZBTB16, DTX3L, IL1R1, PLSCR4, NMRK2, APCDD1, RRAGD, WFDC1, PRRX1, CTSO, NFIA, FNDC1, SLC1A3, PODXL, GDF10, IFI44, MAOB, ATP8A1, PODNL1, TNC, VSTM4, GDA, PLSCR5, NCAM2, GRAMD2B, HOXA10, SLC35F3, TMEM88, HLA-DOA, NGEF, DPT, HOXA3, WNT2, ANKRD1, C1S, LUM, PLXNB3, OPRK1, RASGRF1, FAP, CARD11, ADGRG2, A2M, CXCL1, ARHGEF16, MLIP, TRIM58, BMPER, HOXB2, SLC40A1, COL23A1, NFIX, FIBIN, DCN, COL12A1, PDGFRA, SLC39A4, ALPL, LLGL2, NEUROG1, HOXC4, PDK4, HOXC6, NKAIN3, HS3ST3A1, ANPEP, EDNRA, RGCC, CARTPT, FOXG1, NCMAP, HOXB3, FMN2, OMD, C3, KREMEN1, ARSH, SGCD, DLX5, ZNF454, HS3ST3B1, HTRA1, IFI35, LIFR, PCSK9, KCNE4, NKX6-2, MME
Column: 41467_2021_24358_MOESM9_ESM.xlsx-Sheet1-Gene_symbol
Caption: and 250 downregulated genes in patient-derived organoids compared to controls (Fig. 4b) (Supplementary Data **6**)  Supplementary data 6

Genes (204): POMT1, KHDRBS3, NCOR1, CADPS2, ASTN2, PRICKLE2, TBC1D31, JMJD1C, TAF1C, THRA, LRFN5, CADM2, SLC38A10, TBL1X, ZBTB20, SND1, BCL2, ADA, CAPRIN1, PCDHA9, TANC2, CNTN3, PCDHA12, ZNF626, AKAP9, KDM6B, SLITRK5, SPEN, YEATS2, DNER, MIB1, PTBP2, PTPRT, MYT1L, DIXDC1, GRM7, DST, NR2F1, KIAA1586, ELAVL3, CHRM3, FOXP2, MEF2C, KCNMA1, TBX1, GRIN2A, FEZF2, SCN9A, DPP10, CHD3, ATP1A1, SYN1, NTRK1, SYAP1, TET2, HNRNPU, CTNND2, KMT2A, DCX, HLA-DRB1, UBE2H, TH, PCDHA2, PCDHA10, MACROD2, MYO5A, SETD2, EXOC6, UBR5, CAMK2A, NOS1AP, GNAS, TBR1, CTTNBP2, KDM5C, PRKCB, EML1, MBD5, ABCA10, UNC13A, PBX1, ELAVL2, GRIN2B, KCND3, CCDC88C, CACNA1G, PRICKLE1, ZNF292, DDX3X, NBEA, NUDCD2, PCDHA3, PAFAH1B1, BCL11A, APBB1, HECTD4, PSD3, PDE1C, CAMSAP2, TCF4, TRPC6, GABRA5, ANKS1B, GABRA4, SPAST, ASAP2, MAOA, IRF2BPL, INTS6, CAMK4, NFIB, CNTNAP2, ARHGAP24, RELN, RGS7, SDC2, GDA, CASK, NXPH1, PPP2R5D, CNTNAP5, TNRC6B, ACHE, NRP2, ETFB, RBFOX1, HIVEP3, DPP6, SRGAP3, ROBO2, PCDH8, EN2, SLC7A5, SPARCL1, SRSF11, SLC16A3, NLGN1, DIP2C, AUTS2, HLA-A, NLGN4X, HMGN1, USP15, GPD2, KIRREL3, ZC3H4, GRIK3, KDM5B, RPL10, NCKAP5, PCDH10, UBE3A, GLO1, SRRM4, CIC, CACNA2D1, SNAP25, GRIK2, MAGEL2, KMT2E, AGO4, ZBTB16, PAK2, DLGAP1, SOD1, PPP2R1B, ERBB4, GRIK4, CNTNAP3, SYT3, GALNT8, CAPN12, GPC4, SLC22A15, SAMD11, KCNQ3, SHOX, RIMS3, CLTCL1, SLC16A7, ARHGAP33, PAX5, GABRB3, NTRK3, POU3F2, ATRX, NRCAM, SLC24A2, DIP2A, NFIA, FABP5, CIB2, CHD8, SATB2, PHIP, KCND2, PTCHD1, NR4A2, PER1, PCDHA11, KDM6A, KMT2C, NAV2, MTX2
Column: 41467_2021_24358_MOESM14_ESM.xlsx-Sheet1-Gene
Caption: SFARI database (z = 13.27, p = 3.42e-40) (Fig. 3e, f and Supplementary Data **11**)  Supplementary data 11

Genes (98): BAALC, GNAI2, LHFPL6, ATP1A2, S100B, PEA15, DBI, PSAP, QKI, ATP1B2, METRN, FAM181B, PON2, SPRY2, CANX, EDNRB, APCDD1, GATM, NES, ITM2C, SLC1A3, MEGF10, CD99, LAMP1, SDK2, DKK3, MGST1, CD9, CRYAB, COL4A1, SEMA6A, SDC3, ADAMTS3, ZFP36L1, CCDC80, TMBIM6, LIX1, DST, PDLIM3, ITM2B, COL4A2, PTGDS, LRIG1, RFX4, CLU, ID3, IGFBP5, HLA-A, ITGA6, PLP1, CXCR4, SOX6, CNN3, VIM, PFN2, SPARC, RHOC, TIMP2, PSAT1, FZD3, WLS, FLNA, HTRA1, PTN, MSN, ADGRG1, BTBD17, PREX1, TTYH1, NTRK2, GPM6B, MT3, FAT1, CHPF, ID4, LGALS3, JAM2, NLRP1, COLGALT2, SAT1, FABP7, SOX9, MASP1, NPAS3, SYT11, SPARCL1, SOX2, LIFR, NR2F1, PLPP3, WNT7B, ADGRV1, WWTR1, PTPRZ1, DDR1, ITGB8, CA12, TNC
Column: 41467_2021_24358_MOESM8_ESM.xlsx-cell_type_signature-Astrocyte_n
Caption: of embryonic prefrontal cortical cell types (Fig. 1d; Fig. S1I, J; and Supplementary Data **5**)  Supplementary data 5

Genes (98): AQP1, LAMA5, FOLR1, CCN2, COLEC12, LAMB1, TIMP3, SERINC5, CD63, CLDN5, SPARC, GPNMB, LAYN, LGI1, EEF1A1, OTX2, SLC16A10, SDC2, ZFYVE16, SLC2A1, IFITM3, ECEL1, MYL9, FSTL1, RARRES2, KLHDC8B, SLC5A3, SLC7A8, TPM1, BMP7, TIMP1, ZFP36, CLIC6, KRT18, ARHGAP29, ABHD2, PRTG, COL4A5, TAGLN, CGNL1, KRT8, EGR1, VEGFA, CP, COL4A6, BST2, CXCL14, ATP11C, RBM47, TTR, CPXM2, MYL12A, CYP27A1, MSX1, MEST, CLU, CNKSR3, BMP4, CA2, ADAMTS1, HES1, COL18A1, IGFBP7, SERPINH1, SLC13A4, ZFP36L2, FGFR2, SULF1, CCN1, PLTP, NPC2, PCP4, GALNT10, APOE, WLS, PMCH, DENND2B, CAVIN1, TRPM3, BCAM, FOS, IER3, PLS3, HTR2C, ZFP36L1, PDLIM5, CCND1, OSBPL1A, GJA1, RBP1, RAB11FIP1, HOATZ, PHACTR2, PDGFRB, SLC4A5, MAF, SERPINF1, CIMAP3
Column: 41467_2021_24358_MOESM8_ESM.xlsx-cell_type_signature-Choroid_n
Caption: of embryonic prefrontal cortical cell types (Fig. 1d; Fig. S1I, J; and Supplementary Data **5**)  Supplementary data 5

Genes (98): CSRP2, MEF2C, SCN3B, BCL11A, SPTAN1, CD24, MAP1B, SEZ6, FOXG1, CADM2, GRIN2B, GNAO1, ZBTB18, AFDN, KIDINS220, SYT1, CPE, RORB, GRIA2, SOX5, CACNA1A, STMN2, GRIK3, ELAVL3, CRMP1, BACH2, B3GAT1, CAMK2B, RTN4, CAMK2N1, MYT1L, CYRIA, THSD7A, NSG1, CELF2, LRRC7, CTTNBP2, GUCY1A1, ATP1A3, MAPT, PRDM8, PDE1A, MAP2, SOX4, PCLO, TRMT9B, CAMKV, RTN1, TTC9B, SRGAP1, CEP170, MGLL, SLC17A7, KIF5C, NRXN1, BASP1, ZEB2, PCDH17, ARMH4, BCL11B, GPM6A, TBR1, LMO3, ELMOD1, CLMP, CTNND2, VCAN, NAV3, PBX1, PAK5, PODXL2, DPF1, NFIB, RCAN1, LINGO1, STMN1, CSRNP3, RAB3A, HIVEP2, ARPP21, NR4A2, SNAP25, RBFOX2, SLA, CELF4, CDH7, NETO2, NSG2, JPT1, NEUROD2, LMO7, NEUROD6, NFIA, DCX, CALM1, SCG3, NELL2, CHD3
Column: 41467_2021_24358_MOESM8_ESM.xlsx-cell_type_signature-EN-PFC_n
Caption: of embryonic prefrontal cortical cell types (Fig. 1d; Fig. S1I, J; and Supplementary Data **5**)  Supplementary data 5

Genes (98): GRIA2, PODXL2, CYRIA, ELAVL3, NSG1, ARPP21, MYT1L, MEF2C, RBFOX2, CD24, FEZF2, PCLO, B3GAT1, JPH4, CALM1, KIF5C, EPHA4, RTN1, JPT1, SYT1, DOK6, THRA, SNAP25, GUCY1A1, TBR1, GNAO1, CEP170, PAFAH1B3, BCL11B, EEF1A2, LMO7, GRIN2B, ZEB2, CAMK2B, SCN3B, SLC17A7, RAB3A, CDK5R1, ARK2C, DRAXIN, GNAI1, EMX1, LMO3, SOX5, NEUROD2, BACH2, DPF1, SLA, TTC9B, GPM6A, ABRACL, MGLL, BASP1, CEP15, CADM2, SRGAP1, ZBTB18, CPE, PDE1A, MAP1B, CHD3, CNTNAP2, PHACTR3, RCAN1, SCG3, CTTNBP2, SOX4, CAMK2N1, RORB, NSG2, THSD7A, PBX1, NRXN1, CDH7, NEUROD6, STMN1, SPTAN1, CRMP1, PRDM8, LRRC7, STMN2, RUNX1T1, BCL11A, CELF4, NELL2, DCX, LINGO1, FOXG1, ATP1A3, NFIB, CELF2, CLMP, MAPT, TMSB10, CSRP2, CAMKV, CACNA1A, GABRG2
Column: 41467_2021_24358_MOESM8_ESM.xlsx-cell_type_signature-EN-V1_n
Caption: of embryonic prefrontal cortical cell types (Fig. 1d; Fig. S1I, J; and Supplementary Data **5**)  Supplementary data 5

Genes (62): DDX54, TRMT112, H2BC21, STPG1, PGBD4, ZNF134, CLN5, CSKMT, C14orf119, PIGL, SNAI1, TDP2, ATF4, ZNF830, SERTAD1, NR2F6, PGAM5, AMD1, DUSP6, RHOB, TRAPPC5, CD164, A2M, DYNLT2, ANAPC10, TUBA4A, PLCG2, NCBP2AS2, IGFBP7, SAT1, DENND4C, PET117, PPP1R15A, DEPP1, GADD45B, ZNF622, JUN, GDF15, KTI12, TOB1, UBB, TM4SF18, IMP3, NOC2L, TM4SF1, B2M, FTL, MYLIP, SBDS, PHLDA3, SLC38A2, TSPYL2, IER3, IFT70A, ATG101, DAPK3, FZD5, TCEAL9, GNG11, NSMCE3, EIF1, HEXIM1
Column: 41467_2021_24358_MOESM8_ESM.xlsx-cell_type_signature-Endothelial_n
Caption: of embryonic prefrontal cortical cell types (Fig. 1d; Fig. S1I, J; and Supplementary Data **5**)  Supplementary data 5

Genes (96): ATCAY, TCEAL7, ENO2, NEFM, YWHAH, PAK3, DUSP8, ELAVL2, CAMK2N2, NSG1, MAPT, GAP43, GDAP1L1, SCG2, NEFL, SYP, NRXN1, INA, OLFM1, NOVA1, CELF4, GAD2, ATP6V1G2, CRMP1, BEX4, BASP1, LHX1, PKIA, CALY, TERF2IP, SYT13, SCN3B, ATP5MC1, RBFOX2, GNG3, MAB21L1, MDH1, CDK5R2, SYT1, TTC3, INPP5F, CALM2, STMN1, CDKN2D, PTPRN, SLC32A1, SCG5, MAGEH1, BEX1, SEZ6L2, APLP1, TUBB2A, CAMK2N1, STMN4, BEX2, ETFB, NNAT, RTN1, ATP6V0B, SCG3, TSPAN13, UCHL1, RAB3A, STMN2, ANK3, NDN, RAB3C, MLLT11, BLCAP, JPT1, VAMP2, LIN7B, PCSK1N, RIC3, CYCS, SEC11C, PPP1R1A, TMEM59L, MORF4L2, CXXC4, CELF5, MARCKSL1, ARF4, BEX5, NSG2, CD24, ATP1B1, PBX3, TLCD3B, ELAVL3, VGF, SARAF, NAP1L3, MAGEF1, TUBB2B, DCX
Column: 41467_2021_24358_MOESM8_ESM.xlsx-cell_type_signature-Glyc_n
Caption: of embryonic prefrontal cortical cell types (Fig. 1d; Fig. S1I, J; and Supplementary Data **5**)  Supplementary data 5

Genes (92): RIPOR2, JPT1, MARCKSL1, TMSB10, DPYSL3, DLX2, PRKCA, TERF2IP, NNAT, TIAM2, BASP1, MEIS3, CADM1, NREP, LRRN3, MIDN, SBK1, MEIS2, ANKS1B, MT-CO3, INA, SP9, MARCKS, TLE5, H3-3B, RTN4, GNG3, TUBA1A, SP8, TUBB2B, SLC32A1, RND3, CD24, STMN4, SLC6A1, FGF9, NRXN3, SLAIN1, TMSB4X, ZNF428, ROBO2, STMN1, GDAP1L1, STMN2, FRY, DCLK1, DLX6, ARX, SOX11, NCAM1, RTN1, MTSS1, TCF4, CHD7, DCLK2, FEZ1, TAGLN3, GAD1, CITED2, GPC2, C11orf96, FNBP1L, ELAVL3, CDCA7L, BTG1, CRMP1, MLLT11, INSM1, SNTG1, DLX5, SCGN, ST8SIA5, TMSB15A, DCX, MPPED2, DLX1, CCDC88A, TMEM123, ERBB4, ARL4D, KLF7, ZNF704, SOX4, PFN2, SCRT2, KAT6B, PCDH9, APC2, KCNH8, TUBB2A, SHTN1, GAD2
Column: 41467_2021_24358_MOESM8_ESM.xlsx-cell_type_signature-IN-CTX-CGE_n
Caption: of embryonic prefrontal cortical cell types (Fig. 1d; Fig. S1I, J; and Supplementary Data **5**)  Supplementary data 5

Genes (97): CPNE6, SYNPR, GAP43, KCNJ3, PCSK1N, APLP1, ADCY2, PDE4DIP, RUNX1T1, CDKN2D, SYT6, MAF, CPLX2, GAD1, STMN4, ERBB4, DCLK1, TH, PNMA8C, NSG1, DLX1, CXXC4, SP8, PPFIA3, KIFAP3, TAFA2, GNG4, GRIA1, STMN2, GRIA4, HOMER2, GRIA2, GRM4, NRXN3, ZNF385D, UNC79, INA, ANK3, PBX3, RIC3, BLCAP, KLF9, PCDH10, ATP1B1, TAOK3, SYT1, NRXN1, CELF5, RASGRP2, DUSP8, CHD5, KCNF1, PTGR3, FRY, SNTG1, GOLGA8A, KIDINS220, SCAMP5, NRXN2, SCN1A, SLITRK3, DCX, TSHZ1, CELF4, CADM2, L1CAM, TERF2IP, MAB21L1, MTMR7, SLC32A1, GRID2, MAPT, BASP1, RTN1, FAM222A, KALRN, CHST1, CRMP1, STX1A, PTPN5, SLC12A5, KCNB1, LUZP2, RBFOX2, HS6ST2, NSG2, TTC9B, SCG5, SPOCK3, CNTNAP4, RALYL, ATP1A3, SYT10, ZCCHC12, GRM5, MEF2C, DLX2
Column: 41467_2021_24358_MOESM8_ESM.xlsx-cell_type_signature-IN-CTX-MGE_n
Caption: of embryonic prefrontal cortical cell types (Fig. 1d; Fig. S1I, J; and Supplementary Data **5**)  Supplementary data 5

Genes (96): SIX3, NRXN3, CELF5, KIDINS220, MLLT11, SCG3, SERTAD4, MARCKSL1, NNAT, PAFAH1B3, CD24, DLX6, NRXN1, MARCKS, PCSK1N, GRIA1, CCDC88A, RTN1, NOVA1, SOX11, NREP, JPT1, TAGLN3, DLX2, DUSP8, ZNF704, BEX1, STMN1, FAM241B, TUBB2A, TSHZ1, BLCAP, SP9, RIC3, BASP1, DCX, VGF, NSG1, STMN4, GDAP1L1, ZFHX4, GAD1, SMIM18, NAP1L3, ARX, CDK5R1, SLC32A1, MEIS3, DLX1, ELAVL3, SNTG1, BEX2, SLAIN1, RAB3C, RUNX1T1, MPPED2, GAD2, SOX4, MAB21L1, TMSB10, CRMP1, SCRT2, INA, TUBB2B, ATCAY, GLRA2, TUBA1A, TMSB15A, DCLK2, SBK1, SP8, CELF4, TERF2IP, PAK3, FOXP4, GPC2, ETFB, C11orf96, GNG3, PBX3, DCLK1, VAMP2, STMN2, SLITRK6, CXXC4, MEIS2, TCEAL7, H3-3B, SYT6, BCL11A, RBFOX2, ZFHX3, FRY, PKIA, DLX5, NSG2
Column: 41467_2021_24358_MOESM8_ESM.xlsx-cell_type_signature-IN-STR_n
Caption: of embryonic prefrontal cortical cell types (Fig. 1d; Fig. S1I, J; and Supplementary Data **5**)  Supplementary data 5

Genes (100): KIF15, EZH2, SMC4, PBK, BUB1B, HJURP, CENPN, H2AZ2, KIF11, CKS2, HMGN2, CENPF, CENPE, PRR11, NUCKS1, KIF4A, CKAP2, MIS18BP1, UBE2T, HMGB2, ECT2, CKAP2L, NDC80, CDK1, HMGB1, TROAP, CKS1B, H2AZ1, BIRC5, MAD2L1, SPAG5, SMC2, TMPO, NUF2, EOMES, MKI67, PLK1, HES6, SGO2, SKA2, ANP32E, DEK, BUB3, CDKN3, KIFC1, ARHGAP11A, TOP2A, CCNB1, CKAP5, CENPU, UBE2S, TUBA1B, CCNB2, ASPM, RTKN2, TACC3, DLGAP5, NCAPG, NCAPD2, KIF2C, CCNA2, H2AX, MXD3, PIMREG, CDC20, CDCA8, RAD21, USP1, KNSTRN, SGO1, FOXM1, TMSB15A, UBE2C, AURKA, INSM1, MZT1, KIF20B, PTTG1, KIF14, RRM2, AURKB, GTSE1, NUSAP1, TTK, TPX2, CNTLN, BUB1, ZWINT, TYMS, CENPW, LMNB1, NCAPG2, KIF22, CENPA, HMGB3, TUBB4B, KPNA2, KNL1, PRC1, CDCA3
Column: 41467_2021_24358_MOESM8_ESM.xlsx-cell_type_signature-IPC-div1_n
Caption: of embryonic prefrontal cortical cell types (Fig. 1d; Fig. S1I, J; and Supplementary Data **5**)  Supplementary data 5

Genes (100): FANCI, MAD2L1, SMC4, TUBA1B, GINS2, HMGB1, PRKDC, HMGB2, CENPK, SNRPG, ZWINT, CHEK1, FEN1, CKB, UBE2T, PIMREG, HES6, TMSB15A, CLSPN, MKI67, SRSF2, ORC6, NUDT1, PTMA, NEUROG1, TUBB, ALYREF, H2AZ1, USP1, UHRF1, RANBP1, DHFR, CARHSP1, HMGB3, RRM2, CENPH, MYBL2, HNRNPA2B1, ATAD2, RNASEH2B, RRM1, E2F1, H2AX, NASP, CENPU, TYMS, FBXO5, CDT1, BIRC5, RAD51AP1, PARP1, SRSF7, MACROH2A1, TMPO, BRCA1, IDH2, NT5DC2, BTG3, CKS1B, CENPM, DNMT1, KCNQ2, SMC2, FAM111B, SNRPB, DUT, MCM3, HELLS, INSM1, GMNN, SNRPD1, MCM7, H4C3, CENPW, CYB5A, EZH2, MCM4, ARL6IP6, HNRNPD, ATAD5, H1-5, HMGN2, PCLAF, H1-2, H2AZ2, CENPF, DEK, AURKB, RFC4, CENPV, CDK1, LSM4, H1-3, TOP2A, ANP32B, PCNA, SRSF3, ESCO2, ANP32E, NUSAP1
Column: 41467_2021_24358_MOESM8_ESM.xlsx-cell_type_signature-IPC-div2_n
Caption: of embryonic prefrontal cortical cell types (Fig. 1d; Fig. S1I, J; and Supplementary Data **5**)  Supplementary data 5

Genes (98): NFIB, EMX1, ELAVL3, RBFOX3, PPP1R17, KIF5C, ELAVL4, AKT3, DISP3, IGFBPL1, MFNG, MARCKS, EBF3, AFDN, JPT1, NEUROG1, CBFA2T2, PPP1R14B, PRDX1, DCC, IGDCC3, GSE1, NREP, EOMES, NEUROD1, TUBB2B, CHRNA3, SEZ6L, TMSB10, PGAP1, STMN2, FYN, CECR2, SLC22A23, DBN1, CRMP1, CHD7, SUMO2, CD24, STMN1, INSM1, H3-3A, EZR, RND3, MAML3, KLHL35, CRABP1, ACTB, GADD45G, H3-3B, MARCKSL1, ENC1, KCNQ2, TUBB, MYT1, ADCYAP1, TAGLN3, TUBA1A, CPE, CNTN2, PCBP4, TMSB4X, NHLH1, NEUROD4, ADGRG1, CACNA2D1, POU3F2, DDAH2, SOX11, ELAVL2, GPC2, MAP2, PTMA, SHF, MEX3A, MAP1B, LHX2, ASIC1, BASP1, DACH1, MLLT11, RCOR2, KLF13, ANK3, DCX, ARL4D, ROBO2, TP53I11, HES6, CALM1, NFIA, TCF4, SSTR2, SOX4, MAP4K4, PTMS, CORO1C, NEUROG2
Column: 41467_2021_24358_MOESM8_ESM.xlsx-cell_type_signature-IPC-nEN_n
Caption: of embryonic prefrontal cortical cell types (Fig. 1d; Fig. S1I, J; and Supplementary Data **5**)  Supplementary data 5

Genes (99): CKS1B, CKAP2, TTK, CCDC88A, CDK1, FOXM1, SMC4, RTKN2, TROAP, BUB1B, H2AZ2, GAD2, ECT2, DLX2, CKS2, KIF4A, ANP32E, NCAPD2, TOX3, SGO2, PRC1, BUB1, KIF2C, HES6, KIF15, KIF18A, UBE2S, UBE2C, TUBB4B, CKAP2L, H2AX, NEK2, DLX5, AURKA, TPX2, CDCA8, CCNA2, NUSAP1, NMU, LMNB1, KIF11, CCNB1, NDC80, AURKB, MIS18BP1, ASPM, CENPF, RND3, NUF2, HMGB2, BIRC5, MKI67, DLX1, PBK, SPAG5, JPT1, CENPE, PIF1, PTTG1, TUBA1B, PSRC1, ASCL1, CDC20, GTSE1, CDKN2C, DLGAP5, PLK1, KIF20A, HMGN2, KIF20B, CCNB2, MAD2L1, CDCA3, SAPCD2, CEP55, KNL1, PRR11, TMPO, H2AZ1, CENPA, GAS2L3, SGO1, MZT1, CDKN3, ARHGAP11A, TOP2A, KPNA2, HJURP, PIMREG, UBE2T, KIF14, TMSB15A, KIFC1, MXD3, KIF23, TACC3, HMGB3, NNAT, RACGAP1
Column: 41467_2021_24358_MOESM8_ESM.xlsx-cell_type_signature-MGE-IPC_n
Caption: of embryonic prefrontal cortical cell types (Fig. 1d; Fig. S1I, J; and Supplementary Data **5**)  Supplementary data 5

Genes (95): DST, HES4, ATP1B2, RPS27L, ITGB8, ADGRV1, PAX3, PSAT1, SLIT2, NLRP1, SPARC, PON2, FGFR1, PTPRZ1, NR2F1, VIM, NCKAP5, FLNA, SOX2, RFX4, NES, SOX9, CLIC1, WLS, GPM6B, RCN1, LIFR, HES1, EDNRB, DDR1, JAG1, CRISPLD1, PEA15, MRC2, CD99, IGFBP2, ZFP36L1, PDLIM3, GNAI2, SPARCL1, ATP1A2, JAM2, LIX1, GATM, COL4A2, ANXA5, COL4A1, MASP1, ID4, GPC4, NTRK2, MSN, TMEM47, WNT7B, NOTCH1, GSN, LRP2, TTYH1, CANX, MDFI, IRX1, CDK6, CHPF, PTN, SOX21, PLPP3, ZBTB20, SDK2, UBL3, CLU, LHFPL6, METRN, CNN3, QKI, BTBD17, MGST1, APCDD1, PLAGL1, ADGRG1, HTRA1, TNC, MEGF10, ILDR2, PREX1, CRB2, FGFR3, CXCR4, PLP1, CCDC80, FLNC, ZIC1, BOC, PSAP, NPAS3, CD9
Column: 41467_2021_24358_MOESM8_ESM.xlsx-cell_type_signature-MGE-RG_n
Caption: of embryonic prefrontal cortical cell types (Fig. 1d; Fig. S1I, J; and Supplementary Data **5**)  Supplementary data 5

Genes (100): PTMA, KIF11, AURKB, TPX2, MCM4, NUF2, CHAF1A, TMPO, TK1, HELLS, CDT1, H1-5, RPA3, MCM3, CENPU, TOP2A, SMC4, FANCI, CKS2, WDR76, BRCA1, RAD51AP1, NUSAP1, SPC25, GINS2, CENPM, FOXM1, RFC4, CDCA4, NDC80, DEK, UBE2T, BRIP1, KIFC1, HES6, RRM1, CDK1, RRM2, CDK2, EZH2, SRSF7, XRCC2, BARD1, CLSPN, HMGN2, PSMC3IP, PCLAF, MELK, CENPN, SMC2, KIF22, CENPH, CDC6, MYBL2, CKS1B, CENPK, TUBA1B, H2AZ1, C21orf58, DSN1, UHRF1, MIS18BP1, BIRC5, E2F1, NCAPG, ESCO2, UBE2C, MCM7, HMGB2, DHFR, NASP, CDCA5, GTSE1, H4C3, CHEK1, ASPM, PCNA, H1-3, ZWINT, HAT1, TYMS, FAM111B, FANCA, ASF1B, H2AZ2, SRSF2, TACC3, H1-2, ATAD2, MKI67, GMNN, MCM2, MCM10, ORC6, PBK, KIF15, H2AX, ATAD5, MAD2L1, CENPF
Column: 41467_2021_24358_MOESM8_ESM.xlsx-cell_type_signature-MGE-div_n
Caption: of embryonic prefrontal cortical cell types (Fig. 1d; Fig. S1I, J; and Supplementary Data **5**)  Supplementary data 5

Genes (95): GPX8, FN1, IGFBP2, IGFBP5, COL27A1, ATP1A2, ANXA2, MT-CO3, GLIS3, IFITM3, SLC1A3, SPRY4, NES, APOE, GNG12, PDGFRB, PDIA6, HSP90B1, CALR, EFNB3, FLNA, CECR2, MT-CO2, HLA-A, PDIA4, TPM1, TPBG, ITGB1, MT-CYB, SPARCL1, SSPN, ENDOD1, FKBP10, LGALS1, DCN, PTN, IQGAP1, S100A10, IL17RD, WLS, BTBD17, COL4A2, COL4A1, FBLN2, MAGT1, ALCAM, TRH, VMP1, SRPX2, PMP22, CD164, LIMA1, HTRA1, P3H1, ABLIM1, FSTL1, OFD1, FAM114A1, MAF, ADGRV1, CHPF, PRSS23, CTSD, COL6A2, IGFBP7, EMP1, COL5A2, WNT5A, GNG11, DDR1, COXFA4L2, CDC42EP1, COL1A1, S1PR3, ADGRL3, IFITM1, TNFRSF1A, PCDH7, MT-ND4, TTYH1, COL1A2, SPARC, CDH6, PLAU, IL13RA1, SLC2A3, TFPI, COL23A1, B2M, CCDC80, ITM2B, SERPINH1, MMP14, NRBP2, LAMB2
Column: 41467_2021_24358_MOESM8_ESM.xlsx-cell_type_signature-Mural_n
Caption: of embryonic prefrontal cortical cell types (Fig. 1d; Fig. S1I, J; and Supplementary Data **5**)  Supplementary data 5

Genes (100): KIF22, DLGAP5, H2AZ2, H2AX, PRC1, KPNA2, CDK1, KIF14, TPX2, CKAP2L, CDCA8, CDC25B, SPC25, CCNA2, KIFC1, KIF2C, MXD3, ARHGAP11A, FABP7, NCAPG, TMPO, HMGB2, DTYMK, NCAPD2, CIT, ASPM, CDC20, KNL1, CENPM, RACGAP1, TOP2A, LMNB1, PRR11, FBXO5, ANLN, CENPK, KIF4A, DEPDC1, GTSE1, CENPA, KIF11, ZWINT, PCLAF, CKS1B, CKAP5, FOXM1, UBE2S, TUBA1B, SGO1, TACC3, TTK, MIS18BP1, ANP32E, SGO2, CKAP2, CDCA3, CCNB2, PBK, SMC2, BUB3, KIF18B, ARL6IP1, CDKN3, DBF4, NDC80, PTN, SMC4, BUB1, KIF20A, HJURP, MAD2L1, PSRC1, TUBB4B, UBE2C, KIF20B, CDKN2C, RAD21, CENPE, NEK2, NUSAP1, SPAG5, AURKA, PTTG1, PLK1, AURKB, BIRC5, CKS2, KIF15, PIMREG, NUF2, MKI67, CCNB1, HP1BP3, PHF19, UBE2T, BUB1B, ECT2, HMGN2, CENPF, KIF23
Column: 41467_2021_24358_MOESM8_ESM.xlsx-cell_type_signature-RG-div1_n
Caption: of embryonic prefrontal cortical cell types (Fig. 1d; Fig. S1I, J; and Supplementary Data **5**)  Supplementary data 5

Genes (98): MCM6, MCM2, LTBP1, DBI, E2F1, CDON, RRM1, NOTCH1, PCLAF, CCND2, GNG5, SEZ6L, GINS2, PARP1, PTPRZ1, COL11A1, QKI, PEA15, LIX1, PRKDC, MSX2, HELLS, CSPG5, MCM3, LRP4, DOK5, OTX1, CDCA7L, NES, ID4, HADHB, SOX2, DHFR, SEMA5A, HADHA, GMNN, MLC1, EZR, METRN, CLSPN, SEPTIN9, NKAIN3, TNC, CYBA, SLC1A3, CKB, TMEM131, LRRC3B, HES4, FABP7, SOX6, TMEM132B, ORC6, SCRG1, NUDT4, CARHSP1, PAG1, MCM4, CHAF1A, CDK4, MCM7, ATAD2, SMC2, HMGN3, SALL1, NCAN, LHX2, PSAT1, RDX, C1QL1, WDR76, TCIM, SOX9, FANCI, DDAH1, NME4, HOPX, GFAP, TYMS, DEK, ID3, PTN, PHIP, NASP, TTYH1, CHEK1, VIM, PCNA, GPM6B, HMGN2, PON2, FAT1, SYNE2, LRIG1, FZD8, CLU, SLC35F1, ZEB1
Column: 41467_2021_24358_MOESM8_ESM.xlsx-cell_type_signature-RG-div2_n
Caption: of embryonic prefrontal cortical cell types (Fig. 1d; Fig. S1I, J; and Supplementary Data **5**)  Supplementary data 5

Genes (99): DACH1, TOP2A, LHX2, CLSPN, GAS1, CKS2, PCLAF, GLI3, GNG5, RAD51AP1, NUF2, ATAD2, MIS18BP1, HMGB2, DEK, PHGDH, CCNB2, LIX1, ANP32E, TUBA1B, UBE2C, ID4, TTYH1, CENPM, DMRTA2, RPS19, CKS1B, SOX2, CDK4, FABP7, GMNN, HES5, B3GAT2, LEF1, HEY1, MAD2L1, PTTG1, MCM7, FANCI, QKI, KIF15, CDK1, NUSAP1, RPS2, BARD1, AURKB, H2AZ1, TYMS, CENPU, SOX3, TCIM, SNRPB, GINS2, MYBL2, CKB, RPS3, EMX2, EEF1D, SMC4, RPL13, TMPO, MCM3, SPC25, CENPW, RPL41, BIRC5, H2AX, CDT1, PCNA, CENPH, LMNB1, H2AZ2, HMGN2, KIF11, CENPF, HELLS, PBK, VIM, RPS6, SMC2, TPX2, GTSE1, CENPK, ASPM, MND1, PHF19, HMGA2, NASP, FOXM1, PIMREG, SFRP1, PAX6, DOK5, ZWINT, MKI67, ORC6, NOTCH1, AMBN, RRM2
Column: 41467_2021_24358_MOESM8_ESM.xlsx-cell_type_signature-RG-early_n
Caption: of embryonic prefrontal cortical cell types (Fig. 1d; Fig. S1I, J; and Supplementary Data **5**)  Supplementary data 5

Genes (98): LAMB2, TPM2, COL5A1, ANXA2, SPARCL1, HTRA1, CKAP4, MRC2, IFITM3, ACTA2, SPARC, COL1A1, LGALS3BP, LAMC1, TGFBI, LOXL2, WNT5A, FBN1, WWTR1, PALLD, LGALS1, MMP2, TPM1, B2M, S100A11, COL6A1, FNDC3B, S100A6, CAVIN1, VIM, P3H3, FLNA, FSTL1, YBX3, FKBP10, ACTN1, CCL2, IFITM2, CD44, CCN1, COLEC12, P4HA1, EMP1, SDC2, S100A10, LTBP3, VCL, COL3A1, MYH9, CDH6, MYL9, TAGLN, IGFBP5, APOE, COL4A5, AEBP1, TIMP1, CCN2, VAMP5, ALCAM, ANXA5, RDH10, LRP1, RRBP1, ANXA1, CTHRC1, FN1, CTSB, CCDC80, SEMA3C, ADAM12, WLS, ITGB1, CALD1, IGFBP7, TPBG, CALU, EGR1, GPX8, IFITM1, PLOD1, EFEMP1, COL6A2, COL18A1, CYP1B1, CTSD, VMP1, FBN2, LAMP2, ZFP36L1, COL1A2, SERPINH1, COL5A2, MMP14, COL11A1, LMNA, HLA-A, EMP3
Column: 41467_2021_24358_MOESM8_ESM.xlsx-cell_type_signature-U1_n
Caption: of embryonic prefrontal cortical cell types (Fig. 1d; Fig. S1I, J; and Supplementary Data **5**)  Supplementary data 5

Genes (100): CYP1B1, RRM2, MED15, LGALS1, VCAN, SORBS3, CCDC80, FANCI, MSN, LOXL2, MKI67, ANXA1, DCBLD2, TYW5, STIL, FSTL1, NTRK2, HMGB2, MYH9, PMPCA, CDCA5, ADAM12, TACC3, TMEM214, SERPINE1, AUNIP, LMCD1, FAM114A1, ALCAM, ZWINT, DYNC1H1, HJURP, S100A10, COL1A2, VIM, LTBP1, PRC1, WNT5A, CD99, SMC4, IGFBP3, RRM1, TFPI, CAVIN1, RAD51AP1, SNAI2, TPM4, CCND1, KIF18B, COL5A2, SPARC, ESCO2, ATF3, MELK, CAV1, CD47, KDELR2, BIRC5, COL3A1, FNDC3B, FXR1, WASF2, CDC6, LOX, EMP3, COL5A1, BET1L, SLC37A4, DTYMK, TRIP13, UHRF1, SEC24D, COL1A1, HROB, TPM2, DIAPH3, TGFBI, FKBP10, TAGLN, SPAG5, ANLN, CENPK, MRC2, KIF2C, SPC24, FLNA, PTPN14, IKBIP, NDC80, CCN2, ANXA2, ANXA5, TOP2A, TTK, DONSON, FEN1, PSMD2, RDM1, KDELR3, OIP5
Column: 41467_2021_24358_MOESM8_ESM.xlsx-cell_type_signature-U2_n
Caption: of embryonic prefrontal cortical cell types (Fig. 1d; Fig. S1I, J; and Supplementary Data **5**)  Supplementary data 5

Genes (97): MYT1L, CADM2, NREP, ATCAY, BASP1, FOXG1, NEUROD2, GPM6A, AMER2, RAB3A, KCNQ3, PODXL2, TBR1, TAGLN3, CTTNBP2, MN1, NFIB, SLA, RTN1, MAPT, AUTS2, EFNB2, GRIA2, ELAVL3, CD24, NRXN1, ABRACL, CRMP1, PPP2R2B, CNTNAP2, CALM1, MAP1B, NEUROG2, NPTX1, NEUROD6, TMSB10, BCL11B, MARCKSL1, PGAP1, JPT1, RASGEF1B, ELAVL4, ZBTB18, SOX4, BHLHE22, CPE, BZW2, PALMD, BCL11A, CELF3, SPIRE1, BEX1, CELF2, TUBA1A, THSD7A, CAMK2N1, CDK5R1, KIF5C, TUBB2A, PLXNA2, ZEB2, DCX, PAFAH1B3, PRDM8, CSRP2, GAP43, RBFOX3, STK17A, AKT3, STMN4, DOP1B, AFDN, GSTA4, SOX11, PPP1R14B, RBFOX2, MLLT11, CHD3, FNBP1L, DDAH2, CAMK4, SOX5, MAP2, SYT1, TUBB2B, NHSL1, SPTAN1, ANK3, STMN2, STMN1, SRGAP1, SCG3, CEP170, TCF4, ARHGAP21, NSG1, TUBB
Column: 41467_2021_24358_MOESM8_ESM.xlsx-cell_type_signature-nEN-early_n
Caption: of embryonic prefrontal cortical cell types (Fig. 1d; Fig. S1I, J; and Supplementary Data **5**)  Supplementary data 5

Genes (96): TAGLN3, ELAVL3, HUNK, TTC9B, ATCAY, KIF5C, ADRA2A, NSG2, EPHB6, RTN1, SEMA6D, NSG1, CDK5R1, TSPAN13, ZEB2, PLXNA4, NPTX1, JPT1, MEIS2, MYT1L, MARCKSL1, CAMK2N1, DCX, CD24, TTC28, CELF3, NEUROD1, SOX11, GRIA2, MN1, SMIM18, STMN2, ZBTB18, CHGB, DOP1B, RBFOX2, PRDM8, NTM, PID1, THSD7A, STMN1, NETO2, SOX4, BEX1, PCSK1N, C11orf87, ARK2C, ENC1, PEX5L, SLA, CADM2, PKIA, TUBB2A, ANK3, MLLT11, TUBB2B, POU3F3, MAP1B, LRRC7, NRXN1, NEUROD6, PALMD, NFIB, BCHE, CRMP1, STMN4, RPS6KL1, ARPP21, CNR1, TCF4, GAP43, BASP1, LMO3, CPE, CHD3, SEMA3C, RAB3A, BHLHE22, TUBA1A, TMSB10, HS3ST1, SYP, APC2, SCG3, CSRP2, ANK2, SYT1, INA, NEUROD2, RASGEF1B, POU3F2, PLXNA2, GPM6A, MAPT, AFDN, TBR1
Column: 41467_2021_24358_MOESM8_ESM.xlsx-cell_type_signature-nEN-late_n
Caption: of embryonic prefrontal cortical cell types (Fig. 1d; Fig. S1I, J; and Supplementary Data **5**)  Supplementary data 5

Genes (53): TUBB2B, TMSB10, DYNLT2, CSKMT, GAD2, SLC38A2, FTL, NPPC, DLX2, SOX11, TSPYL2, OTP, SERTAD1, DLX1, ST8SIA5, RND3, NNAT, GADD45G, GADD45B, CCDC88A, H2BC9, MAFB, TIAM2, SLC32A1, SP9, DCX, HEXIM1, ZNF830, DLX6, ZNF281, TUBA1A, SOX4, C11orf96, SEPHS2, TTR, NRXN3, MLLT11, SP8, SNAI1, TBCC, TMEM123, GAD1, ARL4D, STMN2, H3-3B, PFN2, DCLK2, TMSB4X, PLCG2, ARX, DLX5, SCGN, BTG1
Column: 41467_2021_24358_MOESM8_ESM.xlsx-cell_type_signature-nIN_n
Caption: of embryonic prefrontal cortical cell types (Fig. 1d; Fig. S1I, J; and Supplementary Data **5**)  Supplementary data 5

Genes (99): FGFRL1, HES4, ANGPTL4, METRN, MLC1, DDAH1, HOPX, SPARCL1, MT3, ROBO2, CD82, CREB5, SFRP2, SOX9, GLI3, NCAN, TNC, PREX1, DOK5, ATP1A2, ITGA6, OBSL1, FGFR1, TIMP2, NPAS3, LRIG1, ADGRG1, MRC2, MSI2, AIF1L, PON2, SEMA6A, QKI, LIX1, CROT, SYNE2, EDNRB, CLU, ITM2C, CD9, SLC16A1, CDH4, PTN, MASP1, PSAP, SEPTIN9, TMEM47, CRH, SLC4A4, PTPRG, BTBD17, CA12, TTYH3, COL11A1, IQGAP2, SOX6, RASL10B, STRA6, GPM6B, SAT1, PEA15, OAF, SDCBP, SLC1A3, TMBIM6, PPT1, WNT7B, PTPRZ1, HIPK2, ZBTB20, CHPF, FAM107A, SYNM, GPR137B, DBI, PSAT1, NES, VIM, ATP1B2, CD81, LIFR, FABP7, CD99, PTPRF, FAT1, LRP4, PLPP3, PAQR8, NOTCH1, NOTCH2, ID4, SPRY2, SEZ6L, SOX2, GRIP2, MMP15, HADHB, KCNN3, TTYH1
Column: 41467_2021_24358_MOESM8_ESM.xlsx-cell_type_signature-oRG_n
Caption: of embryonic prefrontal cortical cell types (Fig. 1d; Fig. S1I, J; and Supplementary Data **5**)  Supplementary data 5

Paper: PMC8410758 (part 1 of 2)
